Paper: PMC7517476
Gene lists read by software from the paper's tables and supplementary files (Rummagene). Names were converted to human gene symbols, whatever the organism studied; row order is not kept.

Column: etm-20-05-09225.nxml--Gene_name
Caption: HLA-DRB4 was observed in 74.3% (26/35), 34.3% (12/35) and 48.6% (17/35) of tumors, respectively (**Table V**)  Survival analysis of immunohistochemistry results for HLA-DQA1, HLA-DQB1 and HLA-DRB4HLA-DQA1CPS (-)CPS (+)HLA-DQB1HLA-DRB4
Genes (6): BIRC5 DUSP4 FOXP3 HLA-DQA1 HLA-DQB1 LAG3
